Paper: PMC9307454
Gene lists read by software from the paper's tables and supplementary files (Rummagene). Names were converted to human gene symbols, whatever the organism studied; row order is not kept.

Column: main.nxml--Gene
Caption: exactly as previously described (20). The specific primers that were used are listed in **Table 1**  Primer used for quantitative RT-PCRUpstream: 5′-3′ACEß-ActinETARICAM-1IL8LOX-1NOX2NOX4Prepro-ETVCAM-1
Genes (6): ICAM1, CXCL8, EDNRA, ACE, CYBB, NOX4
